Paper: PMC9437301
Gene lists read by software from the paper's tables and supplementary files (Rummagene). Names were converted to human gene symbols, whatever the organism studied; row order is not kept.

Column: Table_2.docx-0-Gene_Symbol
Caption: Lipofectamine 2000 (Invitrogen, Carlsbad, CA, USA). The primer sequences of siRNAs are listed in **Supplementary Table 2**  Click here for additional data file
Genes (9): ACAT1, ACADM, DLAT, DLD, PDHB, FDX1, PDHA1, LIAS, LIPT1

Column: Table_1.docx-0-Gene_Symbol
Caption: a univariate Cox regression analysis on 31 cuproptosis-related DEGs; the results are shown in **Supplementary Table 1**  Click here for additional data file
Genes (31): DDC, PIGR, SLC13A1, ACE2, SLPI, LRP2, ACAT1, OGDHL, CUBN, KL, FLRT3, KRT19, PCK1, TPM2, COL1A1, PGF, SLC27A2, CYP4A11, C1orf210, NPR3, SLC16A12, HMGCS2, TIMP1, ACADM, C1QL1, WDR72, GDA, SAA1, SLC3A1, ALDOB, MT2A
